Paper: PMC6838392 (part 2 of 2)
Gene lists read by software from the paper's tables and supplementary files (Rummagene). Names were converted to human gene symbols, whatever the organism studied; row order is not kept.

Column: mmc2.xlsx-Table_S4-Unnamed_5
Caption: Supplementary material 2
Genes (454): RGCC EGFR POLN GTF2H1 MSH2 ASCC3 AP5S1 RAD52 POLE MORF4L1 RMI1 PLK2 RNF138 POLR2I TIGAR LIG1 XRCC2 RMI2 CNOT8 CDK1 MEN1 SPRTN SUMO1 UBE2V2 TRIM25 CDCA5 HMGA2 E2F4 EME1 PARP1 WDR33 FANCM RAD17 POLR2F EYA3 PLK5 PRMT6 POLG2 MGMT PRMT1 COPS5 SFN DTX3L CDC5L MLH3 ATRIP DTL KDM4D FOXN3 DDB1 UBE2I WRN NHEJ1 RAD54B CNOT11 BABAM1 TRIM28 FANCF SFPQ EXO5 EXD2 NEK11 POLB RFC1 HUWE1 CARM1 MUS81 MCM9 PMS2 UBE2B UVRAG NPAS2 HERC2 RAD21 CDK5RAP3 ZNF385A MRE11 CDKN1B BABAM2 POLR2B SMUG1 PPP2R5C RHNO1 FBH1 POLD4 DEK POLR2L ZBTB32 CDK9 OTUB1 PRKDC TFDP1 RPA3 FANCD2 SMC1A DNA2 RFWD3 ATM SWI5 POLA1 CHEK1 NABP2 PIDD1 TONSL ALKBH3 SFR1 APEX1 ATR CSNK1E POLR2H TAOK2 USP45 MMS22L FANCB HUS1 ERCC6 NCOA6 ATXN3 SIRT6 UBA7 MTA1 RFC3 COPS4 BRCA1 USP1 AP5Z1 HELQ RPA2 TMEM161A ALKBH1 PIAS4 YY1 POLD2 FAAP20 EXO1 UBB RNF169 CPAP H2AX REV1 EP300 TWIST1 UBE2V1 PRKCG CCNB1 RFC5 BACH1 MNAT1 PCBP4 COPS8 ATF2 POLR2J ATRX POLH TAOK3 CNOT9 PLK1 RIF1 ASCC2 MGME1 CDC14B FGF10 RECQL5 ERCC3 MDM2 KDM2A MSH3 GTF2H4 CSNK1D USP7 ALKBH2 ACTR5 NEIL2 CNOT2 RAD50 RAD51C ABRAXAS1 WAC POLM RPA1 LIG4 MUC1 NTHL1 POLD1 CDK2 RBL2 RAD51B NUDT1 RAD51AP1 UBE2T HMGA1 POLR2D UVSSA POLQ MC1R UBE2N XPA ASF1A APTX TREX2 UBA52 RNASEH2A USP28 DDB2 RNF111 CCND1 NEIL1 TOPBP1 PARP3 DDX1 RPA4 RAD23A POLD3 UBE2A TIPIN GTF2H3 INTS7 UPF1 FBXO31 TOP3A TP53 POLL RTEL1 E2F1 CNOT12 NSD2 H2AC25 NPLOC4 NABP1 CCNH COPS2 USP43 TDG XAB2 COPS3 SETD2 DCLRE1A INTS3 SLX1A CIB1 FIGNL1 XPC PPIE LIG3 RPS27A SOX4 RNF8 RFC2 FAAP24 INIP ATP23 GTF2H2 FZR1 PRIMPOL WRNIP1 MUTYH FAN1 XRCC6 OGG1 TRIAP1 ZFYVE26 VCP PLK3 POLR2G SLC30A9 CCNA2 NEK6 ERCC1 TNP1 RBM14 POLI UFD1 NBN TIPRL RAD23B SETX RFC4 PPP4C GADD45A FOXM1 CDC6 REV3L RAD54L COPS7B ASCC1 DGKZ POLR2C TFDP2 RAD51 SLX4 PML BRIP1 CNOT6L TENT4A TP73 RAD1 BRCA2 GTSE1 RBBP8 XRCC3 RUVBL2 FTO SMARCAD1 ZSWIM7 TREX1 UBC POLR2K H3-4 BAX PARPBP EYA1 CNOT10 DCLRE1C POLR2A SIRT1 USP10 CASP2 MAP3K20 HELB GPS1 FANCI RNF168 POLG CNOT1 RECQL MSH6 PCNA RAD9A RECQL4 BLM PRPF19 PARP9 CDK7 GEN1 HMGN1 ZBTB1 USP47 NPM1 UBR5 CETN2 FAAP100 FANCE CUL4B XRCC1 FANCL ABL1 APLF TDP1 RPS3 CDC45 CHEK2 AQR CUL4A TERF2 PARP2 CRADD PAXIP1 CEBPG CDC25C FBXO6 RPS27L USP3 MDC1 FEN1 ZNF830 CDKN1A UBE2L6 ERCC4 POLK PAXX SLF2 PALB2 ARID3A FANCG KAT5 BRCC3 TAOK1 H4C1 RAD18 TRIP12 MMS19 COPS6 AURKA NAE1 SMC5 NUDT16 AXIN2 CCNO GML ISY1 HINFP BTG2 POLR2E SUMO2 KDM1A TP53BP1 XRCC4 ZRANB3 INO80 PSMD14 SPIDR HMGB1 UNG ISG15 CLSPN XRCC5 RPAIN MBD4 RBM38 COPS7A BARD1 CLOCK NSMCE2 TCEA1 CNOT6 MAPKAPK2 SLF1 CNOT4 MPG ERCC8 MLH1 TDP2 CNOT3 RAD51D FANCA SETMAR FANCC PCLAF UIMC1 POLE2 GTF2H5 ERCC2 ERCC5 CDKN2D E2F7 CHD1L BRSK1 RBX1 RCHY1 IGHMBP2 MDM4 MAD2L2 PMS1 PARP4 NEIL3 CDT1 PLAGL1 PPP4R2 NUCKS1 PNKP SUMO3 CHRNA4 CNOT7 SWSAP1

Column: mmc2.xlsx-Table_S4-Unnamed_6
Caption: Supplementary material 2
Genes (335): PROX1 CXCR3 XBP1 MCAM ERAP1 FBXW7 JAG1 AIMP1 FGF1 S1PR3 LEPR HOXA5 PDCD10 NR2F2 HSPB1 PTGIS ALOX12 PPP1R16B PRKD2 GHRL SLC12A6 NOX5 ZC3H12A ITGA5 F2RL1 HEY2 CHI3L1 HOXB13 C1GALT1 RDX MTDH CLDN5 TJP1 ROBO4 BMP10 ATOH8 COL4A1 NOS3 STAB1 GATA6 PRSS3 TBX20 NDNF IL6 FASLG MYH9 ACVR1 SERPINF1 XDH GDF2 NRCAM FAP TNFSF12 CHRNA7 EGF SVBP KLK3 SERPINE1 RAP1A TWIST1 ESM1 CCL24 HOXB3 ANGPTL4 KDR NRP2 TGFB1 PLPP3 S100P PTPN14 VEGFA AGT PF4 NPR1 SPINK5 WARS1 HRG KRIT1 HIPK2 NRG1 FGF16 THAP1 CTH COL4A3 ATP5IF1 AGTR2 THBS1 ECSCR PTPRM SCARB1 RHOA FGF2 S1PR2 EDF1 BMP7 CD34 APOD SETSIP ID1 TMIGD2 ACTA2 TJP2 DLG1 STC1 KRT1 RAPGEF3 GLMN NOTCH1 APOH NOX1 HEY1 SCG2 ETS1 BMPR2 ITGAV AAMP TGFBI MET ROCK1 HIF1A MEOX2 PTK2B PIK3R6 SH3BGRL3 CSNK2B DAB2IP FLT4 CCL26 ECM1 KIT RASA1 HOXA7 FOXO4 TEK IL17F CDH13 RLN2 VEGFC ANG IKBKB TBX5 RHOB PDGFRA FGF4 VEGFB LEP RRAS SYNJ2BP RGCC AHR COL1A2 HDAC9 NPPB PLCG1 HDAC7 PDCL3 ANGPT4 NRP1 FOXC2 VASH1 TNFRSF1A FZD4 SP100 GATA2 S100A7 PLXNB3 CDH5 MARVELD2 RAP1B KLF4 PIK3CA TNF CTNNB1 ADGRG1 PGF ZNF304 SULF1 EMCN EPHA1 HYAL1 THBS4 ROBO1 PLXDC1 CORO1B PTP4A3 ANGPT1 ATP5F1A FLT1 JAK1 WNT4 HTATIP2 AGGF1 ADM CNMD NODAL ZNF580 EDN1 HMOX1 THBS2 SCUBE1 HMGB1 TMPRSS6 ATP5F1B STARD13 HTR2B PTK2 CXCL13 SIRT1 NR4A1 CCL11 HIF1AN PML EPHB4 FGFR1 ICAM1 STAT1 ROCK2 ANXA2 AQP1 MYADM S100A2 STRA6 HOXA1 GPLD1 PECAM1 ACVRL1 COL1A1 GTF2I SLIT2 GJA5 PROC CALCRL RAPGEF1 HMGB2 NTRK1 RAPGEF2 SPHK1 LRP5 PDE3B STAB2 ANGPT2 TGFB2 ITGB3 JAM3 EPHB1 F11R DPP4 MMRN2 ERBB2 PDGFA PDCD6 ANXA3 CRIPTO MYDGF TNFAIP3 CCR3 CCM2 PAX6 DCN BMP2 CEACAM1 LOXL2 EPGN CCL2 ITGB8 IL1B APOE CCBE1 AMOT MYLK BTG1 F3 EGR3 CXCL8 BMP4 PKD2 FGF18 BMPER AFDN HDAC5 GATA3 RAP2C PDGFC ITGB1BP1 BRCA1 VASH2 PRKX E2F8 DLL4 PROK2 RAMP2 ENG SPARC LYL1 STAT5A RAMP1 MESP1 NUCLEOLIN EZR SOX18 EIF2AK3 RNF213 PRKCA PDGFB FOXF1 ADM2 ERN1 COL4A2 SAT1 SRF MSN EFNB2 ZG16B EMP2 GSTM3 AKT1 ANGPTL3 LAMA5 SASH1 WNT5A PRKD1 RORA BCAR1 HOXA3 NF1 CALCA TGFBR2 EGFL7 FOXP1 TCF7L2 E2F7 GPER1 RNH1 IL18 ARNT

Column: mmc2.xlsx-Table_S4-Unnamed_7
Caption: Supplementary material 2
Genes (1064): SLC35F6 BCL2 CD44 CD27 MTCH1 IGF1R IKBKG TNFRSF10A IL31RA ARF4 NAT8 LAMTOR5 DAB2 MADD GADD45A MLKL APH1B FXR1 PPP2R5C PAWR PDCD5 BRAT1 RNF41 LILRB1 BCL2L10 NAA15 CCL5 UTP11 BMP2 TNFSF9 AVEN PAX7 TAX1BP1 IL11 BNIP3L GDNF PRKDC CLIP3 PPIF URI1 DCUN1D3 BNIP1 TNFRSF21 PINK1 PRLR MYO18A RFFL GSDMA PHLPP1 CASP14 PPM1F RAF1 GPX1 CHM BCL2L12 KDM1A CRLF1 IL6R HPN FAIM2 PIK3R1 YWHAQ OLFM4 NGFR TNFRSF6B MYD88 BAG3 SSTR3 TERF1 BAG5 PDCD4 AATF CD70 NCKAP1 ARHGEF3 TNFRSF10C TOPORS TNFAIP1 MAL RPS6 FGD4 FGA KDR TMBIM1 IFI6 MNDA HTRA2 HMGN5 PGAM5 PTEN F2R ROBO1 SERPINB13 ATAD3A BMF GATA3 PPP2CA PRKCE TNFRSF9 DDAH2 CDK11A CREB3 LTK DYNLL1 MECOM IL4 LGMN ARHGEF18 PARK7 PSEN2 AHR RHOB HSPD1 OGT STX4 HDAC6 TIMP3 UBE4B FGFR3 TIA1 MPV17L PTRH2 SPHK1 LALBA CASP9 TLR4 IRAK1 RPS6KA3 STK3 CUL2 TMEM161A DPEP1 SERPINB9 APP SOS1 MAEA NAIF1 HIC1 CSE1L TXNDC12 SIK1 WNT5A DEDD2 APPL1 RIPK3 PYCARD AIFM3 ZNF443 OPA1 PTGIS CD14 TNFSF10 CTNNB1 LGALS3 NHERF1 NTF3 RELA FBXW7 MCF2L TRAF7 TNFSF18 CTSL MAP3K10 TGFBR1 RET ATP2A1 ATF6 TNF PRAME ADIPOQ VEGFB IRF7 BCL10 CITED1 SRGN FASLG PHIP SIGMAR1 SFPQ DNAJA3 CD2 AURKB BARD1 GZMB DDX41 FHIT NLRP12 AIFM1 P2RX4 FCMR FAS BRAF PCBP4 GSTP1 DFFA ACER2 ERN2 CLN3 BIRC3 NME1 PDE1B UBC SDIM1 MAPK1 SOX2 SERPINE1 PLAUR KPNA1 CUL5 NFE2L2 CARD14 MIEN1 VSTM2L TRIO GATA6 HSP90B1 DAP NFKB1 SAP18 PKHD1 NLRP2B ING4 VHL TIMM50 IGF1 DDX20 VAV1 TPT1 CCAR2 ARHGEF2 TAF9B SUPV3L1 COMP ANKRD13C DAP3 PRKCD BAG4 ERCC2 SMAD3 PTPA TRAIP CNTF MRPS30 TEK PPP2R1A ZNF420 GULP1 IER3IP1 CUL1 BBC3 PROK2 VAV2 UNC5B CRIP1 TRIM24 APIP NCK1 RNF152 BCL6 SELENOS SIAH2 AKAP13 ANXA5 UBA52 IFIT3 CDKN2D NPM1 SST IL2RA TSPO PTK2B RABGGTA PRKCA FLNA ING2 NGEF RHOT1 DUSP22 BMPR2 TFAP2B HMGB2 CDKN1B RAMP2 API5 HNRNPK PPP3R1 ZNF385A GADD45B PLEKHG5 APOH CALR YWHAZ SOCS2 WT1 SMNDC1 BOK DAPK1 SFN PCID2 USP28 IL13 TNFRSF8 ELMO1 RPS6KB1 GABARAP RRAGC CEACAM5 COL4A3 ANKRD1 HOXA5 TRAF2 SIAH1 CDKN1A LCK ACTN4 CRADD TP53INP1 GPLD1 APBB1 TCF7L2 TP53I3 FLT3 CTLA4 NDNF HIF1A GAS6 BNIPL BFAR CXCL12 HCLS1 GOLPH3 NOC2L VCP GREM1 EP300 LGALS16 CYFIP2 PRKCI FXN PAK6 PRMT2 IKZF3 SCAND1 F3 GLRX2 YWHAB PPP2R1B BEX2 TP73 GSDME CYCS CHAC1 RYR2 SRC PDPK1 IL2RB BECN1 ALOX12 ANGPT4 DELE1 BRMS1 MGMT DHCR24 THOC6 TNFRSF25 TP53BP2 CAST IL10 NME2 KRT18 ATN1 EPO TIGAR CLCF1 MAGI3 DUSP6 PIM1 IFT57 CTSH KRIT1 CD38 PAX2 CIDEB BAK1 SPRY2 FGD3 FBH1 RASSF2 CEBPB TIAL1 PPARG CLU GSN CD3G STAT3 HCAR2 TGFB1 PHLDA3 RBM5 SLC25A5 PAK2 DNAJB6 YARS1 LAMP1 SNCA AEN ZC3H8 NAIP BCL3 CXCR3 IL1A LY96 PMAIP1 FIS1 PPID CD24 SIVA1 TAOK1 HIGD2A STK11 RPS6KA1 TLE5 KLF11 VEGFA BNIP2 SRA1 BIK SOD1 ATM ESPL1 CDK11B MAGED1 PRKCZ CIDEC PKM ROCK1 GZMA CDKN2A RNPS1 TRPM7 BCL2L11 TRADD CLC HIGD1A RTN4 TBX5 HSPA1B PRELID1 YWHAE ACTN2 KNG1 DAD1 AZU1 XKR8 MRE11 GPR65 PDCD1 JADE1 SATB1 SLK NDUFS1 MMP9 PRDX2 AREL1 PDK1 LRRK2 THEM4 PERP CASP8AP2 FOXP1 TNFSF12 FGB HTATIP2 CCL19 DYNAP MPO TRIAP1 DMPK DNM2 NLRC4 LCMT1 CRIPTO SOX7 TOX3 ZFAND6 NGF PCSK9 HIPK3 SP100 CDK1 BID AXL PIP MAP4K4 BEX3 ZNF304 ITGA5 RHOT2 NUP62 NIBAN2 SFRP1 WNT1 NAA35 CD40 HTT FASTK ECSCR CSRNP1 TLE1 NOTCH2 SFRP2 EDA2R IL2 MLLT11 NDUFS3 P4HB NOX5 ATF5 FBXO10 IFI27 DCPS SFRP5 ADORA1 AGTR2 SYVN1 TAF9 PPP3CC IGBP1 XDH TAOK2 CCR7 YBX3 SOX9 EGLN2 LTA GHRL RPS3A ARHGDIA PAX3 TFDP1 TOP1 DNAJC3 PRKN EGLN3 CDK5 FLT4 MCF2 BCL2L2 BMX CSNK2A1 ADRA1A ING5 DEPTOR TNFRSF12A ATF2 SORT1 BAX FAF1 CD74 RPS27A ZBTB16 SIRT1 HS1BP3 SERPINB2 NR1H4 ACVR1B BCL2A1 MAP3K5 DHRS2 ZNF16 EI24 PELI3 TP63 LGALS12 PSMD10 ROBO2 IFNB1 EGR3 HIP1 CASP5 DLC1 NME3 BLOC1S2 TNFSF8 ZFP36 ERCC5 ANGPT1 SPHK2 TGM2 PRF1 BCL2L14 ACVR1 TERT CREBBP UBB TNFRSF18 SNW1 NDUFA13 ATF4 EFNA5 SCRIB PTPN6 PAK5 ACIN1 TMBIM4 DYNLL2 BIN1 ZNF205 MSX1 TRAF6 C1QBP RNF34 RAPGEF2 TGFB2 NCKAP1L TMBIM6 ARHGEF4 DIABLO SET BAG1 HK2 SUDS3 IRF3 NLRP3 USP17L2 KALRN DCC MYBBP1A SGPL1 LACRT CBL APAF1 LRP6 WNT10B ARL6IP5 H1-0 ALKBH7 RACK1 ARHGEF9 TIAM1 PRODH CYLD SLIT3 AKR1C3 RRP8 NODAL EBAG9 POU4F1 AVP KCNMA1 SH3GLB1 HMOX1 PRKCQ HYOU1 ING3 PRDX3 ARL6IP1 PPP1R13B LAMP3 CBX4 IL12A APC ANKLE2 IL24 EIF2AK3 LEF1 KLHL20 FGD1 ANXA1 TNIP2 VDAC1 TRIM32 TNFRSF19 G0S2 XIAP HIPK2 HAX1 RAC1 IER3 PRDX5 THBS1 FEM1B MT3 ADORA2A FADD BCL2L1 EPHA2 CHEK2 CD3E HSPA1A CRYAA SLC11A2 PPP1R15A TNFRSF1A NET1 RABGGTB SGK1 GCLC FRZB SKP2 OBSCN S100A9 PHB2 NAA38 PPARD BRSK2 DAB2IP NLRP2 ACSL5 IP6K2 EIF5A KANK2 NRG1 WNK3 LGALS1 S100A8 RIPK2 BIRC6 IDO1 ITCH TLR2 MAPK7 RASGRF2 BIRC2 NEURL1 TFAP4 SELENOK APH1A DDX47 ECT2 TNFSF15 ERBB4 SETX ABL1 PLEKHG2 FGD2 IKBKB GRM4 FABP1 PIM3 ZMYND11 IL1B BMP4 SCIN LGALS9 TRIM39 CDIP1 ALB NAE1 CAT SLC25A4 KPNB1 DAXX DDX3X CIB1 ATF3 CFLAR CASP6 ITSN1 TOP2A PIK3CA NDRG1 ZNF385B HRG FOXO1 PSME3 TNFAIP8 ARHGEF12 SART1 GLS2 ARAF MAD2L1 USP47 HDAC3 TIAM2 ITGA6 INHBA IFNA2 ANGPTL4 MIF ASNS RPS3 TNFRSF10B REST BAD SNAI1 AIFM2 TNFSF14 PIDD1 NCSTN GATA1 HERPUD1 MAP3K20 NACC2 BCLAF1 DNM1L BIRC5 SENP1 CASP3 IAPP ACTN3 CECR2 AGT BTG1 HIPK1 GML CARD8 PHB1 ERCC3 RFK PSMC5 PRAM1 IRF5 ASCL1 FAM162A HMGA2 UBD CASP4 TFAP2A SOS2 SNAI2 ARHGEF17 STK17A DYRK2 HSPB1 TFPT CASP8 FMN2 TICAM1 TNFRSF14 MCL1 STK24 CAPN3 CLSPN NMT1 FNTA DDIT3 DFFB STK26 TRAF1 PIM2 AR IL6 GLO1 ACAA2 ALK IFIT2 STEAP3 PLAGL1 FOXL2 DNAJC10 BAG6 PAK4 VAV3 BIRC7 UNC13B ADAM15 CFL1 SOX4 DAPK2 MUC1 WNT11 LTBR BCAP31 SOCS3 SEMA4D NTSR1 E2F1 PDCD6 TMEM219 GZMH DOCK1 DDX5 NOS1AP HINT1 RETREG1 IKBKE ZNF268 ATG7 ARHGAP4 STK25 TNFAIP3 MTDH ANO6 GSK3B IFI16 TP53AIP1 TICAM2 ITGB2 MFF MYC KLLN EGFR GGCT MAPK8 RSL1D1 IL6ST HSPA9 GAS2 LY86 SQSTM1 ACVR1C NONO MUL1 CAPN10 FOXO3 DPF1 DIP2A TP53 HCK PHLDA2 GRK5 NKX2-5 SEMA6A RBM25 ANXA4 CSF2 PEA15 PLK1 ETS1 CUL4A ARHGEF16 NOD1 SCG2 SH3RF1 PPT1 SFRP4 CERKL ABR ERBB3 PML PDK4 DAPK3 PANO1 PDCD2 HSPE1 SHQ1 CXCR4 YWHAH MX1 SPDEF PSEN1 CTSB MALT1 RIPK1 IRF1 AGAP2 BMP5 TLR3 RHBDD1 NFKBIA CASP7 TNFRSF1B IL12B BCL2L13 STAT1 KLF4 NR4A2 PAEP ALOX15B IFNG STK4 TBX3 STK17B CUL3 NUAK2 ANP32B FOXE3 TGFBR2 CCL2 NOTCH1 UBQLN1 ACTN1 BCAR1 MOAP1 TRIM35 PDCD10 ARHGEF11 ZNF622 CD40LG BTK FHL2 ARHGEF7 PLK3 IL17A PDK2 HDAC1 DNAJA1 ADAMTSL4 ITGB1 YWHAG TNFRSF4 SOD2 TNFRSF10D IGFBP3 PRKCH FGG TRAF3 WRN RPS27L ICAM1 ITGAV NOL3 AQP1 MARK4 TMC8 ARHGEF6 SMAD6 CASP10 KIF14 CAV1 BRCA1 AKT1 CD274 RGCC TCHP SLIT2 PIH1D1 MELK HSPA5 ZFP36L1 MAGEH1 MERTK NLRP1 TRIB3 CASP2 TXNDC5 PTK2 DUX4 PLSCR1 CASP1 GADD45G CRYAB CTNNBL1 TARDBP INS PTH ITGB3BP HGF HRK MAGEA3 SON ACKR3 AIM2 HMGB1 XBP1 BLCAP NAA16 PROC NKX3-1 PF4 PTTG1IP PSENEN BNIP3 TMEM102 WFS1 CDK5RAP3 MET CCL21 RPS6KA2 THOC1 TPD52L1 DPF2 DEDD

Column: mmc2.xlsx-Table_S4-Unnamed_8
Caption: Supplementary material 2
Genes (1911): BIN3 FGF2 GPLD1 KIF3B TNFAIP3 TSPAN31 ENPEP ASPM NDC1 PTPRM RFWD3 CCL24 TYMS PRPF40A PLPP1 CNOT2 LEF1 LACRT GFI1B ORC4 ZG16B ARID2 SIRPG RHOB HNF4A MCM10 SFRP1 LATS2 RAF1 IL9 SCRIB ZFYVE26 HUS1 P3H2 NUP54 ATR IFNG CENPT CENPV PTK2 ZFP36L1 PBK ANGEL2 RALB RAD21 FERMT1 PAGR1 LGALS3 SMAD6 USP3 TSPAN1 DPP4 HAUS1 ENTR1 NAB2 TUBB CEP152 LAMTOR4 CSPP1 NME2 BABAM1 FLT3LG MCMBP TP53INP1 SIRT7 SSTR1 PKD2 PDGFB RPA3 ZP4 TAOK3 DRC4 SIRT2 PRKAG2 CHRNA10 PTPRU MCM3 STX4 EPS8 PRKACA NUP43 NFATC2 PHB2 MTOR PDS5A AGO3 ANAPC15 POLE ITGAV DDX11 BRD4 BRD7 P3H3 CXCR5 PLK1 CSF3 PPARG PRR11 ROR2 KDM4C DYNAP FKTN HMGB2 HERC5 TNS2 CLTCL1 RAPGEF2 TFDP1 MRM2 SMARCAD1 NAA50 IGFBP4 HAUS3 CETN2 GML TFDP3 FGF3 FABP6 NPY MAD2L2 BRIP1 STIL FGF6 CLK1 IGFBP7 VHL TSHR RALA PBLD SHH CEBPA ARID3A IRF2 CD86 AKT2 UMOD DYNC1H1 CHRNA7 SH3GLB1 PSMC4 ORC1 TAS1R2 CRLF1 SLAMF1 FABP7 WRAP73 FGF4 FTMT TGFBI CHMP1A SPHK1 L3MBTL1 MCM4 WNT10B VIPR1 CDCA5 CD34 CGRRF1 RAE1 NEK11 FEM1B FLT1 BABAM2 EGFL7 BUB1B SMC2 KLHDC3 NEK10 MVD RPA4 FSHB SGO2 DYNLL1 CHMP4A GPC4 DAB2 HIF1A FBXL15 STAMBP DSCC1 PAK1 SMAD3 ERBB3 CCNA2 ADRA1A SFN ARNT GHRH MAEA FGFR1 KRIT1 THAP12 CEP126 MARVELD3 PDCD6 CYP27B1 CBFA2T2 ALMS1 CD33 PTK2B RBM38 ZNF268 BORA RAB11FIP3 REEP3 ARIH2 APPL1 CNOT3 CDC42 RAD50 MAPRE1 CMC4 PPP1CB CSNK2B MNDA ASCC3 ANLN RAD51C C2CD3 PLAGL1 GPR15LG CCNT1 INHA ARHGEF2 SPDL1 LAMA5 KNL1 ANKLE2 PDXP CTNNBIP1 PSMC6 NEK7 HGF TSPYL2 CDC73 INSL4 LGI1 SERPINB3 PSMB6 CEP63 POM121 TBX3 PDS5B CIMAP2 MXI1 SCRG1 NODAL PSMC1 CDK5R1 NOP2 IRF6 BARD1 CNOT6 PIDD1 CDKN2D CCNB2 CEP76 CENPU AURKAIP1 TUBA1C SIPA1 PLG CEP192 CDC26 ARAP1 RAB8A RPRM KRT2 MMP12 PSMA3 IFI16 PSMB8 PPARD CUL9 DLC1 ANXA1 SPART PIK3C3 CEP131 LGALS9 TRIM35 USH1C TMIGD2 KLF10 LRP6 IGFBP5 STC1 RAD51 PSMD9 SOX7 COPS8 CHERP SKP2 CSNK2A3 TACSTD2 CCDC8 ATRAID PHF13 CLASP1 SIRT1 ETV6 RRP8 IRS1 PARP3 FBXO6 CDT1 GIT1 AFAP1L2 S100A6 KAT2B PSMD4 NPPC CCL5 ELN SGK3 ALK RPS6KA2 MSH4 PHLDA1 NUF2 PBRM1 OSM VEGFD CCKBR INTS13 RAD1 CCN1 CXCR3 KNTC1 HRG OPN1MW YME1L1 ZNF503 NEK4 TAS2R13 ELF5 CHAMP1 FOXN3 PRIM1 FGFR2 SMC3 TPX2 CENPL SFRP4 AKAP8 ARPP19 MCC BOK RBFOX2 ZBTB49 CDC34 DUX4 E2F4 CD40LG IFNLR1 CCNA1 CHEK1 CXCL5 B4GALT7 TCF19 TFRC FOLR2 THBS1 NSL1 NAE1 SSTR3 AUNIP CNOT1 CDK14 CHRM1 ATF2 MELK PSMB11 CDC123 MCIDAS SCG2 TUBG1 BANF1 STAT5A MAP2K1 MRE11 GAS1 WNT7A RASAL3 FGF19 IL18 BMI1 PCBP4 HLA-A S100A11 BMPER USP13 NOX1 UBE2E1 DACT1 ADGRB1 BECN1 RASGRP4 IL1A LIN52 TUBB4A HES5 CDKN2C BRSK2 MST1R IL26 CNOT10 CDK1 STRADB PTPRK TUBA1A SSTR5 PRKD2 TAL1 SACK1D KIF20A WDR6 PIK3CG PIK3R4 TSPO STRADA CCND1 HDAC8 UBE2S BBS4 PSRC1 ABRAXAS2 MECOM EPCAM SPICE1 PSMD10 CDC23 CAB39 HAUS5 DMC1 HSPD1 TRIM37 FRAT2 PKHD1 P3H1 FGF7 LTF HEXIM1 RETNLB TAF6 SSR1 GPER1 KDR TAF2 TGFB1 RRAGD WNT3A MCM5 PTK6 ANK3 EMP3 ABI1 LCMT1 PDF STX3 PSMB9 GPNMB RARRES1 CEP164 GADD45A BAD ORC2 ING5 SBDS STARD9 RAB6C GHRL POC1B DCTN3 NTF3 TRIAP1 CTCF LST1 MAPK12 ZNF207 MDM4 TNFSF13 HAUS8 TAOK1 STXBP4 NUP214 NRG1 KIF15 CENPH MLXIPL PRKX ZNF580 RRAGB MED1 EGFL6 DOT1L EPGN FRZB NUP205 TGFB1I1 SPAST WARS1 ATF5 INTS3 PSME3 RRM2 TINF2 HMGN5 GTSE1 PRKCE FN1 PRKAB1 SNAI2 EGLN3 GLMN TP53 CD209 IGSF8 OR2A4 NANOG PDCL3 CCAR2 REG1B CEP43 PF4 WT1 EGR3 CDC6 CDC25C CCNB1 CUL3 CSE1L SENP6 ABCB1 HDAC3 TES SRSF6 MRGPRX2 UBR5 ROCK2 CD74 SUGT1 VEGFB AKR1C3 PROX1 UFL1 NUP153 TIMELESS SYCE1 DYNC1I2 CXCL11 SMC1A BTG1 PSMD8 SCGB3A1 FGF9 LAMTOR5 SGO1 TIMP1 ZNF703 RUNX1 APOH PDCD5 ELANE RNF167 LEP GSPT1 UBB HLA-DPA1 TGFA PPP2R5C ADAMTS1 CR2 CD3E NLRP2B TESC HINFP CDC37 PDGFA NRDC TSPYL5 RAD54B PRDX1 BLOC1S2 CEP250 SMC5 DOCK7 SCAND1 PTPRC NACC1 TFDP2 INCENP TGFBR1 PKD1 ENPP7 ZNF365 IL12RB1 NUP107 EREG BCL2L1 CHMP1B CSGALNACT1 CYLD LAMTOR1 SYCP3 MXD1 AZGP1 RNF4 ANAPC10 PINX1 ATOH8 FBXO31 NCOR1 PPP2R3B STAG2 YY1AP1 RAPGEF3 KITLG IL6 KIF14 NEK3 SETMAR MACROH2A1 CTDNEP1 H2AX HPSE PPM1A CTNNB1 SPC25 ZNF16 IFIT3 OPN1LW TRIM32 NEK9 SLBP S100B TNFRSF9 KRT16 CHFR HECA DRD2 CHMP7 ODF2 PCNA PARP10 F3 TUBE1 NBN IL21 PRKCB ADRA1B TP63 TCF3 INO80 LAMTOR3 FOSL1 EMP1 PRKAA2 ARHGEF11 UBE2C CD70 PSMD11 BRCC3 SNX33 TIPRL ADAMTS8 EIF5A ZPR1 VAV3 SPC24 MAD2L1BP BNC1 LIF HCFC1 RANGAP1 PPP1R12B NUP133 FSCN1 STOX1 KLHL21 PODN FANCM CEP57 CCND2 HSPA2 MAP10 PRKAB2 PPP1CC NCAPH HDGF RACK1 PTPN3 CDCA8 CD164 IFNK PDGFRB CNOT7 UHMK1 FBXW11 TNFRSF8 TOB2 NUP50 GPX1 DLG3 SFRP2 XPO1 CNOT9 CENPC RPS4X BIN1 PSMA8 HAUS6 CUL2 FBXW7 FOXM1 FLT4 HAUS2 PES1 SKA2 NTRK3 HTR2B INTS7 PTN MYC H2AC4 CUL4A EZR TNFRSF17 TFAP2A NUP42 APOE BTG2 SON CDC20 CTBP2 CAPN1 KDM8 ERCC2 HRAS KIT CD160 SKI SPDYA TRIM21 KIF11 PSME2 PPP3CB USP16 ANAPC7 CDK2 INSR SSNA1 NUP210 DLGAP5 OFD1 MIS12 AJUBA PRKDC DIAPH2 SYCE2 HILPDA MASTL ACE2 ATP2B4 VPS4A CNOT8 NME1 SOX5 DAPK3 CHRD FRK TNFSF13B GRPR CNOT6L EID2 ADRA2A TMEM8B SERPINF1 REC8 EIF5A2 LIN9 ROMO1 JTB ANAPC11 CDK5RAP1 GNAI1 TOB1 CCL14 GEN1 SLF1 PSMB2 TUBB4B ABL1 GSDME SST PRAME PNP PPM1G TNFSF14 ZFP36L2 NPM1 PSMD14 EDNRA SACK1A OPTN SEH1L GRHL2 ZMYND11 WNT7B GLI1 NES FYRD1 VRK1 CDC27 PLAAT4 NOTCH2 BIRC2 ID2 CDK6 NEURL1 SPAG5 SERTAD1 DUSP3 ING4 PCID2 CLCF1 PSMD7 DAB2IP WDR62 RRAGC PPP1R12A IFNL1 AKAP9 PDCD10 YWHAE MAD2L1 CCL3L1 RRS1 CDKN2A ALOX12 TP53I11 NAA60 MUC1 TTK CLASP2 TFAP2B KIF18B WNK2 ZBTB17 CCNT2 OPRM1 ADAM10 DCTN1 TOP3A ANKRD53 VPS4B EAPP CCNE1 CUL7 CRLF3 FGF10 GPR183 MDM2 CGA KIF23 ANAPC4 MCM8 FABP3 AREG PDCD1LG2 SUN2 ZFYVE19 STAT3 RB1 ANKRD17 MARK4 FGFBP1 CENPW NUP35 SOX2 PRKAA1 SOD2 HTRA2 AURKC REST WNT5A RPTOR NF1 CCNE2 RPS15A LPIN1 PDCD4 CD28 TPD52L2 PRDM9 IRF1 BRAT1 DIS3L2 RPS9 GTPBP4 CGREF1 RBBP7 IRS2 CITED2 HLA-DRB1 RELA GATA6 CETN3 EP300 VTI1B OVOL2 TTN CLC MAGED1 TRAIP DDX39B AGER HSP90AA1 FOXP1 NAP1L1 ERBB2 MORC3 KCNH1 CDK5R2 CCAR1 WNT2 UPF1 DDX3X DLEC1 AHR IFNB1 PCNT SDCBP CDK7 CHRM4 AGT HLCS TFAP4 GBF1 PTGFR EIF4G2 APPL2 STK11 RPS6KB1 FLT3 RARA NUPR2 MKI67 RNF139 USP17L2 NDP DBF4 HMGA1 SPIRE1 EGR4 SRA1 CIB1 INSM1 PSMD5 MEN1 IL23A CEP135 NUP58 PDGFC MED25 PCLAF WNT1 CRKL CNTROB RPS3 FOXO4 DCTN2 PSMB4 MAPKAPK2 TAF1L NACC2 HMGB1 ROPN1B DRD3 NR6A1 DLL4 STRAP CEP78 CD38 PRKAR1A SULF1 TMEM131L CD5 NRP1 PEX2 CNEP1R1 SYK PTPRJ PRKAG1 POU3F2 ERBB4 TMEM250 GDF2 THAP5 C5AR1 DHPS PSMD6 SIX2 AIMP1 PSMC2 GTF2H1 CHEK2 TERF2 USP28 CD6 MYOCD PHB1 LILRB2 N4BP2L2 DTL VIP CAB39L TENM1 BOP1 HMOX1 JADE1 EVI5 RACGAP1 NPM2 S1PR3 HLA-DPB1 PRIM2 PLK3 DHFR ADRA1D PRKCA FGF18 PPP1R1C BAP1 PSME4 PIM3 USPL1 HIPK2 CAPNS1 KLF4 MYH10 NRP2 HASPIN NCAPD2 EPO TGM1 MCM6 CHMP5 USP33 WAC RASSF1 DDR2 PKP4 MIA ARHGEF10 EMP2 TP73 EHF SACK1B CCSAP ZNRD2 PRDX3 USP22 ORC3 SH3BP4 KMT2D UVRAG RHOC CARM1 CDC16 KIF22 FOXP3 THAP1 CCNG1 GCG TRIB1 IFITM1 PSMF1 CDK4 TSPY1 FTH1 CDK5 ADIPOQ CHMP6 PTPN22 PDCD6IP CHRM3 TWIST1 RNF126 PFDN1 PAK4 RAD54L ZWINT GDF9 ACVRL1 EGFR EIF4E APOD CTF1 CCNG2 PTPN14 GAREM1 PRL NUP85 CENPK RCC1 PA2G4 GOLPH3 MAP2K6 ING1 VASH2 TUBA4A ODAM LTK PRC1 EMD CEP290 USP44 ARL3 NCKAP1L BUB3 MXD4 CTDP1 CXCL8 RPRD1B AAAS USP37 CD40 VEGFC NELL1 PIM1 NR2F2 POM121C BUB1 ANGPT1 TSC1 FGF1 ITGB1BP1 RPA2 PDAP1 JAG2 ZEB1 NTMT1 TNFRSF11A MNT THPO PRTN3 FES TXNIP CDC45 DUSP22 ASNS CLSPN INSIG1 CLU NDRG1 LSM11 IL12A IL6R ERN1 CENPM AKT1 MAP4 PEMT PSMB7 CDKN1A CCNK HTT PSMA5 PPP1R9B CDC7 TUBA1B LY86 MLH3 PRMT5 MITD1 HAUS4 PRDM5 RBBP4 PYY MYDGF SPO11 FLNA RAD9A WNT9A ATP5F1A ABRAXAS1 CREB3 WIZ REG3A INS CSF1R PLK5 SLF2 GIPC1 CD47 STMN1 CLTC KIFC1 SMARCA4 WNT2B PSMD1 OGFOD1 PRMT1 PRKAR2B ZNF385A COL4A3 TET1 PDGFRA SNX9 XRCC6 MAP3K20 TBX2 NABP1 UBC WDR12 TCF7L2 NUP98 WWTR1 PROK2 PLK4 IGF1R PMF1 CDKN1B DYNC1LI1 GPSM2 BNIPL GAB1 CDCA7L ATRX KLF9 HLA-E CXCL1 PPP1R15A SETDB2 PAFAH1B1 GATA3 HEXIM2 LOXL2 PUM1 RAB35 PSMB3 SUPT5H AIF1 ERCC6L SLFN11 BCAR1 RINT1 SCIN SLC35F6 LAMC1 AGGF1 ZW10 TXLNA DTYMK CDK5RAP2 NUSAP1 PPM1D IL34 SFRP5 F2R BMPR2 SNX18 ZNF655 CCPG1 RPS27A FGF8 WNT16 LSM10 CALCA DIPK2A FER CSNK1D SLC29A2 ANAPC5 JAG1 FGF5 PIM2 KRAS CENPE UHRF1 EGF CTBP1 XPC TPM1 ECT2 NEDD1 GLUL CAV2 CHRM5 NDC80 PKMYT1 GHRHR NTRK1 CD1D SPTBN1 RPA1 BRCA2 BMP7 AHCTF1 UBE2D1 SRPK2 NCK2 PPP2R2A NR4A3 HPN HBP1 CALR SLC25A33 ACVR1 FBXW8 IL2 NINL CCNY RHEB CASP2 CACUL1 UTP20 PGF TUSC2 CTPS1 CEP55 TNFSF4 UBE2A NDRG4 DDIT3 AQP1 KCNH5 TPD52L1 JUP ANAPC16 IGF1 CD276 MAD1L1 PPP2CA PRPF19 TGFBR2 EDN2 ESX1 CKLF NSMCE2 MYH9 GAS2L1 KIF25 UBA52 YEATS4 FASTKD4 SYCP2 GNAI3 HHLA2 SPARC E2F7 PSMA2 PIBF1 RECQL5 CCP110 PSMD3 CDK13 TMEM115 CDKL1 BACH1 SSTR4 CLOCK IL6ST SLC25A5 PTPN6 NDUFS4 ILK RAB11FIP4 CHMP4B HDAC1 DNAJA2 NABP2 TNFSF9 NEK2 TNKS FPGS RHNO1 SYCP1 MCPH1 USP8 SART1 RAN RAB25 CHMP3 C6orf89 NUP160 NPAT TGFB2 SOX4 CENPP ZFP42 B9D2 CCND3 NUAK1 BMP5 DOCK8 H2AC6 XIAP PTHLH ESM1 BTN3A1 MT3 CUZD1 DHCR24 CDK11A ROBO1 CDKN2B IGF2 CDK11B PRDM4 EIF2AK2 KIF2B NUP155 UBE2E2 CITED1 GAS6 TARDBP HLA-DMB CSNK2A1 CUL4B CHTOP HLA-G CD55 TBC1D8 IGFBP6 KLF11 PRKAG3 CIAO1 HHEX NUP88 ANG HTR1A ARTN PRCC MS4A1 GRK5 IL23R KIF13A CSNK2A2 CENPQ RGCC RPL23A ITGB3BP KANK2 ATP8A2 CDH3 DDB1 S1PR2 RHBDF1 CD274 BMP4 CDC25B NOLC1 CNOT12 KIF20B SHC1 NDN WEE1 KIF2A UIMC1 SDR16C5 ANAPC1 MZB1 SMC4 SOX9 BTG4 MDC1 PPP6C RNF41 PSMD2 MYBBP1A UBE2V2 IL1B TSC2 EPHA1 KIF4A ETS1 SEC13 THOC5 NME6 CCNH STRN CPAP CDCA7 CHD3 COL18A1 CEP85 PRKD1 HDAC2 CEP41 CBFA2T3 GLP2R KLHL22 PNPT1 BMP6 ISG20 NUP37 RAB11A CXCL9 DISC1 ECM1 BIRC7 BRINP1 ANAPC2 USP2 ITGA1 CLIP1 MTCP1 TXLNG POLE2 DSN1 PHF8 RABGAP1 CENPO AXIN2 RBM5 ZFP36 INHBA XBP1 BIRC5 DCLRE1B POU1F1 TTC19 MET XRCC2 RAD51D NUDT16 POGZ AR GNRH1 ERG KRT6A PSMA6 SGK2 CD46 FOXC1 TEAD3 ATP5IF1 PSMA7 NUP62 DKC1 KLLN HP1BP3 REG1A TNFSF8 LIN54 NAMPT CENPA SAXO6 FZD7 SPIRE2 CENPF CEP70 PTEN PDZK1 ZWILCH SKP1 NDEL1 IL15 ACE STAG3 SFTPD TXN LARP1 ADAM17 AKR1C2 CDC14B ALKBH4 FLCN IL7 NUDC EBI3 TCIM KNSTRN PTGIR CXCR2 BEX2 FOXE3 NEK6 LILRB1 MX2 IL9R MNAT1 ORC6 ADGRG1 SSTR2 ADARB1 GNAI2 SUSD2 TENT4A KIZ CRIP1 PLK2 TRPM4 EDN3 WAPL P3H4 HDAC4 ASH2L BCAT1 PML REEP4 ZNF335 GFI1 PSMC5 SMARCA2 ARHGEF1 RERG IL2RA CCL23 IL12B DBF4B PPP5C DEAF1 THBS4 HMMR THOC1 TNFSF12 MCTS1 NUP188 STAG1 ALDH1A2 GREM1 ACER2 CENPN NR4A1 RBL2 HOXC10 BTRC MLF1 IL3 DLX5 UHRF2 HDGFL3 GPS1 NDE1 CDH13 MAP4K1 HPGD RCC2 GPS2 PARD3 PTPN2 GDF5 CEP97 RHOG RRAGA BCCIP CUL5 NCAPG CRADD GADD45GIP1 PRG4 ERCC3 PSME1 KHDRBS1 ATM PAX2 IL12RB2 RPS27L DERL2 SPHK2 CDC14A LATS1 PKN2 AGTR1 IL31RA DNA2 NCK1 DIRAS3 CUL1 CRIPTO MCM7 E4F1 LDOC1 CECR2 GAS7 KPNB1 XRCC3 CDC25A PLA2G1B MCM2 ALKBH3 YAP1 ALOX15B PRKCH BMP2 HGS XCL1 NUP93 CHMP2B VASH1 DVL2 TRIM27 BHLHE41 RHOA PSMB10 PSMD12 SDCCAG8 MLST8 ERBIN PDXK EDN1 LRRK2 MAPRE2 ESPL1 ACER3 CHMP2A ORC5 NIPBL FBXW5 PPP1R16B PSMB1 PPP1R13B CXCL10 POLA1 MADD ATRIP RANBP2 KLHL13 SMARCD3 CALM1 CCL26 LTBP3 STAT1 PLXNB3 CIT MAS1 RPS27 RREB1 TMEM119 LYN CEP72 TMEM67 ZNF304 OR1A2 EPS15 BTG3 CDC5L IFNW1 RBM14 FGFR3 IGFBP3 DGKZ PICALM CDV3 CREG1 KIF18A TCIRG1 FBXO5 AURKB HAS2 IST1 IL10 FOXA1 CDK5RAP3 PRKCI LIN37 ENG USP47 CCNO UBE2L3 ERF PDCD2 VEGFA TEK FHL1 PSMA1 TMEM127 BCL2 HAUS7 ITGB3 MPL TBX5 LAMTOR2 CHP2 SYNJ2BP GDNF BOLL PSMD13 PSMA4 IL11 BTC PAK5 HYAL1 CHMP4C SGK1 CDK9 CKAP5 CSNK1E CDKN3 MYBL2 TOM1L1 DNAJA3 DNPH1 FBLN1 CDKN1C CLEC11A NOTCH1 CD81 OSMR KLHL9 NOX5 BST2 NKX3-1 MAP3K11 PLCE1 IL5RA PID1 SOX11 FZR1 RGS14 BAMBI TPR ACHE SFI1 NF2 MAU2 MATK CD24 BIRC6 NCCRP1 BRSK1 SASS6 NHERF1 FXN TNF ICOSLG BLM INCA1 ACVR1B FANCG CNOT4 HMGA2 PIN1 VCAM1 BAX GATA2 DHRS2 GAB2 CASK RBBP8 LIFR TOM1L2 CDK10 CCL11 DLG1 CNTRL APC POLA2 GEM VDR XDH KIF4B LAMB1 PRKRA SKA3 RXFP3 GMNN BLZF1 CKAP2 AKAP8L DLG5 POLR3G FGFR4 HCK ZC3H12D LMNA PCM1 XRCC5 RAD17 AURKA CD300A DISP3 PPP2R1A GOLGA2 YWHAG TIPIN CSF1 PDK1 TP53BP2 EML4 ACTR1A NCAPD3 CTLA4 DNM2 FURIN TCFL5 OBSL1 SKA1 EIF4EBP1 PSMC3 E2F1 IGFBP2 KIF2C LRP5 CENPI ACVR1C PSMB5 RAD51B GLI2 CCNF CNOT11 MIF SPEG TAOK2 CDK3 TERF1 BRCA1 IL15RA

Column: mmc2.xlsx-Table_S4-Unnamed_9
Caption: Supplementary material 2
Genes (468): AGER TLR3 FOLR2 CCR1 CX3CL1 ITGB2 CXCL11 CCL2 VEGFB ADAM10 GCNT1 SAA1 ADAM17 GBA1 SLC16A3 PIK3CD PLA2G4B ICAM1 CFP PROCR F3 CXCR1 FOXP1 SLC7A8 ITCH IL23A CD46 CCR4 OLFM4 HYAL3 PIK3R2 RAC1 ABCF1 IL18RAP CD58 AGT TNFRSF1A TLR2 ELF3 CXCL12 TACR1 MIA3 IRAK2 COL1A1 GHSR MADCAM1 EPHX2 C9 IL1RN SRC PLA2G2A IL6 ELANE LPL CCR5 CCL21 CYBA MMP1 PTGER4 C8G S100A14 ITGB7 PROC CCR2 PLCG1 CXCL1 GPR68 SELE LGALS3 C6 LY75 SLC7A11 WASL ADIPOQ NOS2 GRB7 ITGA6 CFB C3 XIAP C4A GSTP1 SUSD4 CCL7 C3AR1 HDAC5 CYP4F11 TMEM102 KRAS BMP5 ITGA5 TREM1 NOX4 CSF1 JAM3 AOAH CYBB CR1 F11R MBL2 SIRPA OLR1 C5AR1 SCUBE1 BRD4 SNAP23 KLRG1 TNFRSF18 LYN SERPING1 APOB IL1A TLR4 HYAL2 CD84 APOA1 C1QBP CCL20 PTPN11 CCL4 LYZ FPR2 VEGFA RPS19 SLIT2 MAG CCR3 VAMP8 TNF TEK CCL22 SHC1 IL15 JAK2 EDN3 SNX4 FCER1G ITGAX SYK CEACAM8 ATP1B1 ANGPT2 ACE2 SBDS LCK EDNRB RIPK2 FOS NFATC3 UMOD CCL25 TGFB2 TPST1 CHST2 AFAP1L2 IL18 PTGS2 NLRP3 YES1 CHGA C7 LBP ITGA4 CHIA GPER1 CREB3 PODXL2 VCAM1 SLC7A9 ORM2 LTB4R CXCL8 HYAL1 ANGPT4 EDN2 TBX21 THBS4 ZAP70 GRB2 AOC3 A2M F7 PIK3R1 PIK3CB FLT1 TNFSF4 APOD SLC16A1 DOK2 SERPINE1 CD47 FN1 CKLF CCL13 CCL28 MIF NFKB1 VEGFD ANO6 CD300A CRHBP NFX1 ZNF580 PIK3CA HMOX1 MASP1 CAV1 PECAM1 SPN JAM2 CD55 PLA2G7 CXCR2 IL17C AIF1 STK10 CCL23 CARD18 SLC7A5 C8A PPARA IL6ST APOL3 SOS1 ANXA1 OSM PRKCD ITGAL THBD VAMP7 PROK2 CD74 IL22 TGFB1 F12 F2 MERTK NFE2L1 NMI S100A12 INPP5D IL1B PTX3 BSG CCR7 ODAM PROS1 JAML CAMP ANGPT1 PYDC2 PSMA6 AHSG BIRC2 OTULIN APOL2 CD59 CXADR IL5 IL2 ADORA2A LGALS9 AZU1 ITGB1 PLA2G2D ATP1B3 MEFV HMGB1 NLRP1 CD40 CD48 IL9 APCS HLA-DRB1 SLC7A7 GRB14 MYH9 CEBPB NFAM1 NFRKB CSF1R IKBKG CALR VTN PLA2G4C INS OSMR CFI KLF4 S100A9 PF4 ADGRE2 GHRL CCL26 TNFAIP6 PHB1 IL6R C2 CFH IL13 CHUK C4BPA CREB3L3 KLKB1 CD2 KLRK1 SFTPD ITIH4 GPR183 CEACAM1 HOXA7 MVK ITGAV BLNK PRDX5 PARP4 CXCR4 NOD2 ATP1B2 GAS6 CXCL13 NRAS BIRC3 CUEDC2 HDAC9 MAPK13 SERPINA3 MMP25 C4BPB PTPRO CCR6 TNFRSF11A SIGLEC1 LEP CMA1 IL10RB MAPK7 DAPK2 F2RL1 ORM1 MGLL CCL24 TNFSF11 CTNNBIP1 TOLLIP APOE CDO1 LPA IFNA2 IL12A SFTPA1 CD44 NCR3 ETS1 AGTR1 C5 PLVAP C1QTNF3 HRAS CD244 NLRP12 TNFSF18 AIMP1 ITGAM FEM1A HDAC4 ITGB3 CAMK1D RAC2 CCL5 FYN CXCL6 SELENOS C5AR2 C4B IL1RAP GOLPH3 CCL3L1 CRP ESAM XCR1 IL20 ADAM8 CXCL10 SLC3A2 NOD1 COL1A2 GCSAM MSN NCKAP1L CCL19 MAPK14 NFATC4 AOX1 MYLK3 CXCL9 IRAK4 IL12B CRH CEACAM6 S100A7 CALCA IKBKB GP6 TBK1 SLC16A8 HCK KNG1 SIRPG PPIA PPIL2 ALOX15 CD177 PIP5K1C C8B RELA SETD6 SELPLG PTPN6 CCL3 CD40LG L1CAM SLC7A6 WNT5A S100A8 GBF1 IL10 S1PR3 CCL11 CHI3L1 F2R XCL1 HRH1 ADORA1 ROCK1 PDGFB IL21 CXCL2 SELP SOCS5 SELL SLC7A10 PTGIS PIK3CG MMP26 GATA3 SBNO2 EDN1 PXK RORA BDKRB2 PADI2 CMKLR1 CD6 GLG1 PTAFR THBS1 VEGFC TLR9 TLR7 PLA2G2E RARRES2 NOX1 CHID1 ITGA3 ADAMTS12 SCG2 KIT

Column: mmc2.xlsx-Table_S8-Table_S8_Survival_analysis_based_on_the_expression_of_a_gene_panel; mmc2.xlsx-Table_S8-Unnamed_9; mmc2.xlsx-Table_S8-Unnamed_18; mmc2.xlsx-Table_S8-Unnamed_27; mmc2.xlsx-Table_S8-Unnamed_36; and 1 more
Caption: Supplementary material 2
Genes (11): VSIR FLT1 VEGFC CTLA4 FLT4 KDR LAG3 PDGFRB CD8A CD274 HAVCR2
